Paper: PMC13619169
Gene lists read by software from the paper's tables and supplementary files (Rummagene). Names were converted to human gene symbols, whatever the organism studied; row order is not kept.

Column: NIHMS2171972-supplement-supplementary_table_3.xlsx-Figure2_Validation_cohort_Deseq-Gene
Genes (1947): AAK1 AARS2 AATF ABCA13 ABCB1 ABCC2 ABCC3 ABCC4 ABCG1 ABHD10 ABHD12 ABHD18 ABHD4 ABLIM3 ABTB2 ABTB3 ACACA ACER2 ACKR3 ACO1 ACP5 ACRBP ACSL6 ACTR5 ACTR8 ADAM19 ADAM8 ADAM9 ADAMTS10 ADAMTSL4 ADAR ADAT1 ADCK2 ADGRA3 ADGRE5 ADM ADRB2 AEBP2 AFAP1L2 AFDN AFF1 AFTPH AGAP3 AGBL2 AGO2 AHCY AHSA1 AIFM2 AIG1 AIM2 AIRIM AK5 AK9 AKAP7 AKIRIN2 ALDH1B1 ALDH6A1 ALDH9A1 ALG10B ALG13 ALG3 ALPL AMER1 AMFR AMPH ANAPC1 ANKDD1A ANKEF1 ANKMY2 ANKRD12 ANKRD13C ANKRD16 ANKRD22 ANKRD26 ANKRD28 ANKRD36B ANKRD39 ANKRD46 ANKRD9 ANKS6 ANP32B APBA2 APBB1IP APBB3 APLF APOBEC3A APOL1 APOL2 APOL6 APOLTP APPL1 AQP1 ARAP1 ARHGAP21 ARHGAP35 ARHGAP42 ARHGAP6 ARHGEF11 ARHGEF19 ARHGEF9 ARID5B ARL13B ARL14EP ARL15 ARL17A ARL2 ARL6IP6 ARL8A ARMC2 ARPC1A ARRDC5 ARSA ASAP1 ASAP2 ASB8 ASPHD2 ATAD2B ATAD3A ATF2 ATF7IP2 ATG13 ATG3 ATG9A ATP1B1 ATP2B1 ATP6V0A1 ATP6V1C1 ATP7B ATP9A ATPAF1 ATRN ATXN2 AURKA B3GAT3 B3GLCT BACE2 BACH1 BAD BAG2 BAG5 BARD1 BBLN BCL2L15 BCL2L2 BCL3 BCL7A BCL9L BCS1L BEX3 BICRAL BIRC6 BLMH BMAL2 BMP2K BMP6 BMPR2 BMS1 BORCS6 BRD1 BRD3OS BRD4 BRSK2 BSDC1 BTG2 BTK BTN2A1 C10orf105 C12orf43 C12orf76 C16orf54 C1QTNF3 C1QTNF7 C1orf116 C1orf159 C1orf198 C22orf39 C2CD2L C2CD3 C2orf42 C4orf46 C5AR1 C5orf22 C8orf58 CA5B CACNA1E CALHM5 CAPN7 CARD6 CASC3 CASP1 CASP9 CAST CAV2 CBLIF CC2D2A CCAR2 CCDC102A CCDC146 CCDC167 CCDC17 CCDC175 CCDC18 CCDC39 CCDC51 CCDC71L CCDC78 CCDC88C CCDC90B CCDC92 CCNB1 CCNB1IP1 CCNYL1 CCR1 CCR4 CCR9 CCRL2 CCS CCT6A CCZ1 CD101 CD109 CD151 CD160 CD163 CD163L1 CD177 CD2 CD274 CD300C CD300LF CD320 CD37 CD3E CD44 CD6 CD83 CD8A CD8B CDC14B CDC37L1 CDC42EP4 CDH1 CDIN1 CDIPT CDK11A CDK12 CDK4 CDK5 CDK5RAP2 CDK7 CDK8 CDKN1A CDPF1 CDT1 CDYL CEACAM8 CEBPZ CELSR2 CELSR3 CENPC CENPE CENPH CENPP CENPV CEP135 CEP162 CEP250 CEP57L1 CEP70 CEP85L CERS4 CETN3 CFAP161 CFAP251 CFAP298-TCP10L CFAP410 CFAP45 CFL2 CGAS CGRRF1 CHD9 CHEK2 CHMP5 CHORDC1 CHRNB2 CHRNE CHTF18 CIAPIN1 CIMAP1B CLCC1 CLEC17A CLEC1A CLEC2B CLEC7A CLEC9A CLHC1 CLIC4 CLIP2 CLTCL1 CLU CLUH CMAS CMIP CMPK2 CMSS1 CMTM5 CNNM2 CNOT2 CNOT6L CNPPD1 CNR2 CNST CNTLN CNTNAP1 COA6 COA7 COG4 COG5 COL17A1 COL4A3 COL4A4 COL6A2 COMMD4 COPG2 COPS8 COQ10A COQ2 COQ5 CORO1C COTL1 COX19 CPM CPNE3 CPSF1 CPT2 CR1 CR1L CRAMP1 CRCP CREB3L4 CREG1 CRELD1 CREM CRYZ CSF1 CSF2RB CSNK1A1 CSNK1G3 CSRNP1 CSRP2 CSTB CTBP1 CTDSPL CTPS1 CTSA CTSF CTSW CTSZ CTTNBP2NL CTU1 CUL2 CWC27 CXCL1 CXCL16 CXCL5 CXCL8 CYB5R1 CYBC1 CYLD CYP20A1 CYP2R1 CYREN CYTH2 CZIB DAB2 DAP DAPP1 DBP DBR1 DCAF10 DCAF11 DCAF16 DCAF6 DCTN2 DCUN1D3 DDA1 DDAH2 DDIAS DDIT4 DDX19A DDX20 DDX23 DDX28 DDX46 DDX54 DDX55 DDX56 DDX60L DECR1 DEDD DENND2D DENND5A DERA DFFA DGCR2 DGKQ DHFR2 DHODH DHRS12 DHRS4L2 DHRS9 DHTKD1 DHX15 DHX33 DHX35 DHX37 DIS3L DIS3L2 DKC1 DLG3 DLGAP5 DMC1 DNAAF10 DNAAF5 DNAH14 DNAI4 DNAI7 DNAJC2 DNAJC3 DNAJC6 DNASE2 DNHD1 DOCK8 DPH2 DPH6 DPM3 DRC2 DRC8 DRG2 DTX3L DUS3L DUSP12 DUSP18 DVL3 DYNC1H1 DYNC2LI1 DYSF E2F1 E2F4 EAF1 ECE1 ECHDC2 ECT2 EDC4 EDEM2 EEF1A1 EFCAB12 EGF EGFL7 EGLN1 EGLN3 EHD3 EHHADH EHMT1 EHMT2 EIF1 EIF1AX EIF2AK2 EIF2B1 EIF2B4 EIF2S3 EIF3F EIF3L EIF4A1 EIF4B EIF4G3 ELK3 ELL ELP1 EMC4 EMC9 EME1 EMILIN1 EML6 EMSY ENDOD1 ENDOV ENG ENO3 EP300 EPAS1 EPB41L4A EPB41L5 EPHB4 EPM2A EPN2 EPS8L1 EPSTI1 ERCC6L ERGIC2 ERI3 ERMAP ERMP1 ERVW-1 ESAM ESPN ESYT2 ETV6 EXOC4 EXOSC5 EXOSC6 EXTL2 EYS EZH2 F13A1 F2RL3 F5 FADS2 FAHD1 FAM110A FAM114A1 FAM120AOS FAM120C FAM13A FAM168B FAM169A FAM174A FAM193A FAM216A FAM221A FAM222B FAM241A FAM78A FAM8A1 FANCC FAS FAXDC2 FBL FBRS FBXO32 FBXO6 FCER1G FCGR1A FCGR2A FCGR2B FCHO2 FCHSD2 FCRL1 FCRL6 FERMT3 FFAR2 FGF2 FGFBP2 FH FHDC1 FHL1 FHL2 FIGNL1 FILIP1L FIRRM FIZ1 FKBP1A FKRP FLACC1 FLT3 FMN1 FMNL1 FMO4 FN3KRP FNBP1L FNDC3B FNIP2 FOLR3 FOSL2 FRMD3 FSBP FSD1L FTH1 FTSJ3 FUBP1 FUBP3 FURIN FZD5 G0S2 G3BP1 G6PC3 GABRR2 GADD45B GALM GALNT12 GALNT14 GAN GAPT GART GAS2L1 GATA2 GATC GATD1 GATM GBGT1 GBP1 GBP2 GBP3 GBP5 GCC2 GCH1 GDI2 GDPD1 GDPD5 GEMIN4 GEMIN7 GET1 GFI1 GFI1B GFOD1 GFPT1 GFUS GGACT GGCX GHRL GIMAP6 GK GLI1 GNA12 GNA15 GNAS GNAZ GNB1 GNB2 GNG10 GNG2 GNG5 GNLY GNPDA1 GNPDA2 GNRHR GOLGA1 GOLGA3 GORASP2 GOSR1 GOT2 GP6 GP9 GPAT3 GPATCH8 GPBP1L1 GPM6B GPR15 GPR22 GPRASP1 GPX1 GPX3 GRIP2 GRK6 GRTP1 GRWD1 GSE1 GSK3A GSTP1 GTF2H2 GTF3C1 GTPBP1 GTPBP2 GTPBP3 GTPBP6 GUCY1B1 GVQW3 GXYLT1 GZF1 GZMH H2AJ H2BC4 H3C10 H4C5 H4C8 HACD1 HACD3 HAGH HAPSTR1 HAUS1 HAUS8 HBEGF HBQ1 HCAR2 HCFC2 HDDC2 HEATR3 HEATR6 HECA HEMGN HEPACAM2 HGH1 HHEX HIC2 HIF1A HIGD1A HIVEP1 HK1 HLA-C HMGXB3 HNRNPAB HNRNPM HNRNPR HNRNPUL2 HOOK1 HOXB3 HPS1 HPS6 HPSE HS3ST3B1 HSD17B4 HSF2 HSH2D HSPA6 HTR2B HYAL3 HYOU1 IAH1 ICA1L ICE2 IER2 IER5 IFI30 IFIH1 IFITM1 IFNGR2 IFNK IFT172 IFT20 IFT43 IFT81 IGF2BP2 IGIP IGSF8 IL10RB IL15RA IL17RB IL1B IL1RN IL27 IL4R IL7R ILKAP IMPDH2 INAFM2 INF2 ING5 INKA1 INSR INTS10 INTS11 INTS15 INVS IPO13 IPO5 IRAK1BP1 IRAK2 IRF1 IRF7 IRF9 IRS1 ITFG1 ITGA11 ITGA2 ITGA2B ITGA7 ITGB5 IZUMO4 JAKMIP2 JAM3 JKAMP JMJD7-PLA2G4B JRK JTB JUN JUNB KANK1 KANTR KAT14 KAT2B KAT6B KAT7 KATNA1 KCMF1 KCNAB1 KCNH2 KCNH3 KCNH7 KCNMB3 KCNQ5 KCTD11 KCTD3 KCTD6 KDM6B KEL KHSRP KIAA0040 KIAA1143 KIAA1328 KIF13B KIF14 KIF15 KIF18A KIF18B KIF20B KIF21A KIF3C KIF9 KIFBP KIFC3 KLF10 KLF12 KLF6 KLF9 KLHL36 KLHL6 KLHL9 KLLN KLRC4 KLRD1 KLRG1 KLRK1 KMT5A KNOP1 KPTN KREMEN1 KYNU L3MBTL2 LACTB LACTB2 LAMTOR5 LANCL1 LANCL3 LAPTM4A LAPTM4B LARS2 LAS1L LBH LEPROT LETM2 LGALS12 LGALS8 LGALSL LGMN LHPP LIG1 LILRA5 LILRB3 LIME1 LIMK1 LIMK2 LIN37 LIPC LIPH LMNA LMNB1 LMO7 LMOD3 LOC122539214 LOC124904411 LONP1 LONP2 LOXHD1 LPCAT3 LRCH3 LRP10 LRP12 LRRC1 LRRC14 LRRC42 LRRC45 LRRC8B LRRFIP2 LSG1 LSM10 LSM11 LSM6 LSM8 LTAP1 LTBP1 LY6G6F LY9 LY96 LYAR LYL1 LYN LYRM1 LYSMD2 LZTS2 MACROH2A2 MAD2L1BP MAK16 MAN1A2 MAP1A MAP1B MAP1LC3B2 MAP2K2 MAP2K3 MAP3K1 MAP3K14 MAP3K4 MAP3K6 MAP9 MAPK3 MAPRE3 MARCHF2 MARCKS MARCO MARS2 MASP2 MAT2A MATK MATN2 MAX MBD2 MBOAT2 MCEMP1 MCM9 MCRIP2 MCRS1 MCUR1 MDC1 MDN1 ME3 MED12L MED9 MELK METAP1 METTL2A METTL2B METTL4 METTL9 MFAP3L MFHAS1 MFSD11 MGAT4B MGLL MGMT MIEF2 MIER3 MIIP MILR1 MIMS1 MINDY1 MITD1 MITF MIX23 MKLN1 MLST8 MMAB MMD MMP25 MOB1A MOB3A MOB3C MORC3 MOSMO MOV10 MPHOSPH10 MPIG6B MPLKIP MPST MR1 MRE11 MRFAP1L2 MRI1 MRM3 MRPL17 MRPL22 MRPL27 MRPL3 MRPL30 MRPL45 MRPL46 MRPL48 MRPL57 MRPS11 MRPS27 MRPS28 MS4A3 MS4A4E MSANTD2 MSANTD7 MSH2 MST1 MSTO1 MT-ATP8 MT-ND5 MT-ND6 MTERF1 MTERF4 MTF1 MTMR10 MTOR MTRF1 MTX2 MX2 MXD3 MXRA7 MYADM MYBPC3 MYC MYD88 MYEF2 MYL9 MYLK MYO1C MYO6 MYOM1 MYOM2 MZT2A N4BP1 NAA35 NAA40 NAALADL1 NAIP NAPA NARS2 NBEAL2 NBN NCALD NCAPD3 NCAPH NCBP1 NCBP2 NCDN NCK2 NCKAP1 NCOA3 NDUFA11 NDUFAF3 NDUFAF5 NDUFS8 NECAB1 NEK1 NEK3 NELFA NELFB NEO1 NETO2 NEURL4 NF2 NFAT5 NFE2L2 NFKB2 NFKBID NFKBIZ NFS1 NFXL1 NFYB NIFK NINJ2 NINL NIPAL4 NIPSNAP1 NISCH NKD1 NLE1 NLGN3 NLK NLRC5 NLRP3 NME1 NME4 NMI NOA1 NOC4L NOL3 NOMO2 NONO NOP16 NOP56 NOTCH2NLA NPC1 NPLOC4 NR1I3 NR3C2 NR4A2 NRGN NSD3 NSUN7 NT5C3A NT5M NUAK2 NUBP1 NUBP2 NUBPL NUCB1 NUCLEOLIN NUDCD3 NUP210 NUP210L NUP43 NUP54 NUP62CL NXPE3 OAS3 OASL OBSCN ODR4 OGFOD1 OGN OPLAH OR2B11 OR52K1 ORC4 OSBP OSBPL5 OSER1 OSGEP OSGEPL1 OSM OTUD1 OTUD3 OTUD4 OTUD7A OXTR P2RY11 P2RY12 P2RY14 P3H1 P4HA2 P4HTM PAAF1 PABPC4 PAFAH1B2 PALS2 PAPSS1 PAQR9 PARD3 PARD6A PARP12 PARP9 PARPBP PATL1 PATZ1 PAXX PBLD PBX1 PCBD2 PCBP2 PCDH9 PCNP PCSK6 PCYOX1 PCYT1B PDAP1 PDCD1 PDCD11 PDCD1LG2 PDE2A PDE4B PDE8B PDGFA PDGFD PDHX PDLIM1 PDPR PEAK3 PEAR1 PEX5 PF4V1 PFKFB3 PGAP3 PGBD2 PGRMC1 PHACTR1 PHC3 PHF11 PHF12 PHKB PHLDA1 PHLDB3 PHLPP2 PHRF1 PIAS2 PICALM PIGB PIGT PIGU PIGW PIK3AP1 PIK3CD PIM2 PINX1 PIP5K1A PIP5K1B PIP5K1C PITPNM2 PKD1L3 PKD2L2 PKHD1L1 PKIA PKIG PKM PKN2 PKP2 PLCH2 PLEKHA2 PLEKHG6 PLEKHO2 PLIN2 PLIN4 PLIN5 PLK2 PLOD2 PLP2 PLPPR2 PLSCR1 PLSCR2 PLSCR4 PMAIP1 PML PMS2 PNPLA2 POC5 POFUT4 POLR1A POLR1B POLR1C POLR1E POLR2B POLR2H POLR2J3 POLR3A POLR3B POLR3D POLR3E POLR3G POLR3GL POLR3H POMP POMT2 POPDC2 POR PP2D1 PPAN PPARGC1B PPAT PPDPF PPIG PPIH PPIL4 PPM1G PPME1 PPP1R15A PPP1R37 PPP1R3B PPP1R9B PPP2R2B PPP2R3B PPP2R5B PPP2R5D PPP5C PPTC7 PPWD1 PRADC1 PRCP PRDM8 PREB PRELID2 PREP PREPL PRF1 PRKCB PRKD2 PRKDC PRMT3 PROK2 PROS1 PROSER2 PRPF19 PRPF31 PRPF6 PRPF8 PRPS1 PRRG4 PRSS23 PRUNE1 PSMB8 PSMB9 PSMD12 PSME2 PSME3IP1 PSMG1 PSMG4 PTCH1 PTCRA PTDSS1 PTER PTGDR PTGER4 PTGES2 PTGIR PTGR3 PTGS1 PTK2 PTPN12 PTPRA PTPRF PTPRS PURA PUS7 PVR PWP1 PXMP4 PYDC5 PYROXD1 PYROXD2 QARS1 QDPR R3HDM1 RAB11A RAB11FIP4 RAB20 RAB32 RAB35 RAB5IF RAB6B RAB8A RABAC1 RABGGTA RAC2 RAD23B RAD51B RAD54L2 RANBP17 RANBP2 RANBP9 RAP1GAP RAP1GDS1 RARA RASL11A RASSF1 RASSF5 RASSF7 RB1 RBCK1 RBM12 RBM12B RBM14 RBM19 RBM23 RBM28 RBM33 RBM4B RBMX RC3H2 RCBTB1 RCE1 RCL1 RCN1 RDH14 REC8 REL RELB REM2 REPIN1 REPS1 RERE RETREG2 RFC3 RFFL RFWD3 RFX2 RFXAP RGPD8 RGS3 RHAG RHBDF2 RHCE RHOBTB3 RIGI RILP RIOX1 RIPK3 RLIG1 RMC1 RMND1 RMP64 RNF115 RNF13 RNF157 RNF182 RNF19B RNF2 RNF213 RNF214 RNF220 RNF227 RNF24 RNF31 RNF38 RNF4 RNPEP ROCK2 ROPN1L RPAP1 RPAP2 RPF2 RPL3 RPL36A RPL4 RPL7 RPP14 RPP38 RPS10 RPS23 RPS26 RPS3 RPS4X RPUSD3 RPUSD4 RRN3 RRP1B RRP9 RRS1 RTN2 RTN4 RUNDC1 RUNDC3A RXYLT1 S100A12 S100A6 S100A9 SACS SAE1 SAMD3 SAMD9 SANBR SARNP SAT1 SBNO2 SCARF1 SCG3 SCLT1 SCML4 SCN1B SCNM1 SCO1 SCO2 SCRG1 SCRIB SCRN3 SCYL2 SDC4 SDCCAG8 SDHA SDHAF4 SDR42E1 SEC14L5 SEC62 SECTM1 SEH1L SELENOT SELP SEMA4A SEMA4B SEMA7A SENP1 SENP6 SENP7 SEPHS1 SEPHS2 SEPTIN4 SERGEF SERPINH1 SERTAD3 SESTD1 SETD2 SF3B3 SF3B6 SFMBT1 SFPQ SFXN4 SGCE SGIP1 SGMS2 SGO1 SGSH SGTB SH3TC2 SHE SHISA5 SIAE SIGIRR SIGLEC5 SIGLEC7 SIGMAR1 SIK2 SIRAL2 SIRPG SKA3 SKIC3 SKIL SLAMF6 SLC15A3 SLC18A2 SLC1A3 SLC22A4 SLC25A18 SLC25A4 SLC25A42 SLC25A44 SLC26A8 SLC30A6 SLC33A1 SLC35A3 SLC35A5 SLC35D2 SLC35G1 SLC36A1 SLC39A8 SLC40A1 SLC45A3 SLC48A1 SLC4A4 SLC4A8 SLC5A6 SLC6A4 SLC7A11 SLC7A5 SLC9A1 SLC9A8 SLFN11 SLK SMAD9 SMARCA2 SMARCA4 SMC1B SMC5 SMIM14 SMIM3 SMIM5 SMIM8 SMOX SMPD1 SMPD4 SMPDL3A SMTNL1 SMYD4 SNAP29 SNAPC1 SNRNP200 SNRPC SNRPD3 SNX16 SNX20 SNX24 SOCS7 SORBS1 SOX6 SP100 SP110 SPARC SPATA2L SPCS3 SPDYE18 SPEF2 SPHK1 SPI1 SPIN1 SPINT2 SPIRE1 SPON2 SPPL3 SPRED2 SPRYD3 SPRYD4 SPSB1 SPSB2 SPTBN5 SRA1 SREK1 SRM SRPRB SSH1 ST3GAL2 ST7L STAMBP STARD9 STAT1 STAT2 STAT4 STAT5B STEAP4 STIL STIMATE STK11 STK24 STK3 STK38 STK40 STOML1 STON1 STON2 STRN3 STX11 STX2 STX8 STXBP2 STYXL1 SUCO SUFU SUMO3 SUPT3H SUPV3L1 SURF2 SURF6 SUV39H1 SYNGAP1 SYNGR1 TAB2 TAB3 TAF3 TAF6 TAF6L TAGAP TAL1 TAMALIN TANGO6 TAP1 TAPBPL TARDBP TAS1R3 TAS2R14 TAS2R20 TAS2R30 TAS2R31 TBC1D10A TBC1D19 TBC1D31 TBC1D8 TBKBP1 TCAF1 TCEA3 TCEAL4 TCF3 TCN1 TCOF1 TDP1 TDRD7 TDRD9 TECPR2 TECR TENT4B TERF2 TET2 TEX9 TFAM TFAP4 TFDP1 TFE3 TGFB1 TGFBRAP1 THBS1 THEM6 THEMIS THOC7 THOP1 THRA THTPA THUMPD3 TIAM2 TIFA TIGD6 TIMM10 TIMM10B TIMM23B TIMM29 TIMMDC1 TIMP1 TIPARP TLE3 TLK1 TLK2 TLR10 TMC5 TMED1 TMEM106B TMEM132D TMEM138 TMEM141 TMEM165 TMEM169 TMEM177 TMEM18 TMEM181 TMEM184B TMEM204 TMEM219 TMEM245 TMEM254 TMEM39A TMEM40 TMEM42 TMEM43 TMEM45B TMEM60 TMEM64 TMEM69 TMOD3 TMT1A TMUB2 TNF TNFSF10 TNFSF13B TNIP1 TOMM20 TOMM40 TOP1MT TOP2B TP53I3 TPM4 TPRG1 TRAF2 TRAFD1 TRAP1 TRAPPC1 TRAPPC6A TRAPPC6B TREML1 TRIM21 TRIM24 TRIM25 TRIM35 TRIM38 TRIM5 TRIM66 TRMT10A TRMT10B TRMT1L TRMT44 TRMT5 TRPC6 TRPM6 TSC22D1 TSLIG2 TSPAN13 TSPAN16 TSPAN4 TSPAN9 TSPO2 TSPYL4 TSR2 TSTD2 TTC14 TTC16 TTC17 TTC19 TTC21A TTC3 TTC7B TTF2 TTI1 TTL TTLL7 TUBA1C TUBB1 TUT1 TWNK TXK TXLNG TXNL4B TYW3 UACA UAP1L1 UBAC1 UBALD1 UBAP2 UBE2G2 UBE2L6 UBE2R2 UBE3D UBL4A UBXN6 UCHL5 UGGT2 ULK2 ULK3 UMPS UNG UPB1 UQCC4 URB1 URGCP URI1 UROD USF3 USP10 USP25 USP31 USP42 USP48 USP50 USP6NL UTP11 UTP20 VAC14 VAPA VAPB VARS1 VCL VHL VIL1 VIPR1 VPS37A VPS37B VPS9D1 VRK1 VWF WARS1 WASHC2A WDCP WDFY3 WDPCP WDR13 WDR24 WDR43 WDR44 WDR45B WDR82 WDR90 WDTC1 WLS WNK1 WSB1 WWC3 WWOX XRCC3 YBEY YPEL3 YWHAE YY1AP1 ZBED4 ZBTB11 ZBTB35 ZBTB38 ZBTB43 ZBTB7B ZC3H6 ZC3H8 ZC3HAV1L ZCCHC2 ZDHHC2 ZDHHC6 ZDHHC9 ZEB1 ZFAND3 ZFAT ZFHX3 ZFP1 ZFP36 ZFP36L1 ZFP62 ZFX ZHX3 ZKSCAN1 ZKSCAN3 ZMYM1 ZMYM3 ZMYND10 ZMYND19 ZMYND8 ZNF10 ZNF12 ZNF138 ZNF141 ZNF184 ZNF185 ZNF2 ZNF200 ZNF202 ZNF22 ZNF221 ZNF222 ZNF236 ZNF248 ZNF253 ZNF26 ZNF280C ZNF283 ZNF286A ZNF3 ZNF300 ZNF320 ZNF337 ZNF33B ZNF343 ZNF346 ZNF37A ZNF382 ZNF394 ZNF418 ZNF431 ZNF438 ZNF468 ZNF473 ZNF48 ZNF483 ZNF496 ZNF501 ZNF506 ZNF510 ZNF511 ZNF512 ZNF512B ZNF514 ZNF518B ZNF519 ZNF529 ZNF566 ZNF573 ZNF574 ZNF584 ZNF586 ZNF589 ZNF595 ZNF620 ZNF621 ZNF623 ZNF66 ZNF680 ZNF708 ZNF721 ZNF737 ZNF761 ZNF785 ZNF786 ZNF787 ZNF80 ZNF808 ZNF831 ZNF875 ZNF93 ZNFX1 ZNG1C ZNHIT1 ZNHIT3 ZNRF1 ZSCAN16 ZSCAN21 ZSCAN31 ZSWIM4 ZWILCH ZXDA ZZZ3
